Gene lists read by software from the paper's tables and supplementary files (Rummagene). Names were converted to human gene symbols, whatever the organism studied; row order is not kept.

Genes (308): CAMK2D MRPS24 KCNQ1 BEX3 IFNK CORO1B ZNF415 FBLN7 ARRDC4 TNNI2 PTX4 LBX1 AVP PIGC MEGF6 TSPAN5 SPON1 ZNF525 TEC ABTB3 GALR2 ZNF517 TMEM123 ZNF347 ZC3H12D HDGFL3 GCNT4 POLR2K TMEM161A ZNF48 ZSCAN1 YPEL2 CHD7 REX1BD NUAK2 PDIK1L MLXIP EPB41 ZNF208 ACTN1 AIG1 ZBTB7B ZNF816-ZNF321P OTULINL DTYMK NADK2 FAM76B HDAC9 COL19A1 TRAF1 SPRYD3 CCN6 TMEM236 CNPPD1 PASK CALY CPA5 BNIPL SLC25A26 ITM2C FCRL2 ZNF626 TMEM125 PDE9A ZNF506 ZNF202 SLC25A53 TNS2 FOXP1 XPO1 CD27 NR3C2 CHADL HMGN2 C1orf56 MAL CRIP2 URGCP-MRPS24 XXYLT1 C11orf21 ISY1-RAB43 ZNF667 DNM3 FIRRM C1QTNF6 GLIS2 RGL3 FKBP1B TMT1A C10orf67 TGFB1I1 DUOXA1 NPIPA1 WDR73 BTBD9 LRATD2 SLC5A2 ARSJ MAP4K3 FMO4 GLP1R PLCH2 HOXA13 CFAP299 MCU RGS12 ZCWPW1 TSPAN32 RUSF1 MYO5C ANKRD31 CREB3L1 AMIGO1 GABBR2 HBP1 PHLDB1 TAFA2 VPS54 ZNF85 PNPLA7 VAV3 ZFPM1 CCL25 BACH1 CMTM8 STAM DNMT3A TIGIT NDUFA13 POLE GLYAT SEC61A1 DUXA FAM178B PSTPIP2 RPS29 KCTD17 SFRP2 CRLF1 FBXO43 APP ETS2 NHSL1 TMEM131L HYI FAM110D ATP10A FCRL4 CHN1 RTN4 SUSD4 IL2RB TCEA3 KCNQ5 LHX1 DNPH1 FCRL1 BCAN ZSCAN18 FAM117B SCGB2B2 PLA1A ZNF493 UBQLN1 IKZF4 GPHN RAB43 OR2T5 OR5B21 GPR157 TXK RBMS3 PVRIG ZNF91 ZNF43 OSER1 ATP13A1 RPS8 DMAC1 TLR5 LIPC CCT7 DNAJC11 CMSS1 PTPRCAP SAMHD1 ECHDC3 GRIN3A RETREG2 ABCC1 SHLD1 NABP1 CCNE1 PAX3 NEUROD2 CUL9 ZNF101 RPL8 IGF1R UTP14C SNN NIPAL1 CLN8 SGPP2 HMCN1 DAZAP2 EVX1 CDC42EP3 C12orf42 TJP3 PELI2 DHRS3 ZBTB10 RAB30 LPIN3 RILPL1 RYK SCN3B TGIF1 RNF175 RTKN2 RASL10B ZCCHC14 FBXO15 OR4E2 IRS2 MSLN RNF157 UNC119 RBM38 GATAD2A DGKA NR2E1 ZNF174 NPR1 ARHGEF3 SLC19A1 IFITM3 UMODL1 CXXC5 ZNF787 B3GNT2 C19orf67 RNF144A AKAP7 DNAH8 PGBD1 ZNF253 REXO1 COXFA4L2 ZNF302 ATP10B OR2S2 CASQ2 CEACAM7 ZCCHC18 SETD7 LSR PAX5 ZNF135 MID2 NOG SPRY1 PCBP3 IKZF2 OR2T3 PRADC1 KALRN MYC GRIK1 FCRL3 FLNB EXD3 RIMKLB SH3RF3 ARHGEF2 ZBTB18 SMURF1 SCML1 MICU3 ZPLD1 TNFRSF13C SERPINB9 LEF1 GOLGA8M APBB1 CCDC78 NRIP1 TM2D3 HOXB6 PLXNB1 CEACAM4 TGFBR1 HOXB5 HEATR5B TMEM63A LMTK3 ZNF486 PLCL1 LIMD2 HAGHL SEPTIN1 COL6A1 TELO2 CLNK NEBL MEPCE ICA1
Column: 41467_2026_76101_MOESM6_ESM.xlsx-Treg_N_Q-name

Genes (30): SACK1B ZNF804A CTNNA3 GABRA1 BCHE SLC30A10 SCNN1D EYS SEMA3E CCDC141 ROBO2 LRRTM4 PIK3IP1 EDIL3 TXNIP PTPRD SGCZ PCDH15 CDH12 DCAF4L2 NAALADL2 SPAG16 TUBGCP5 LRP1B AGMO GRIK2 DCAF8L1 LRRTM1 CSMD1 GSTM1
Column: 41467_2026_76101_MOESM6_ESM.xlsx-Treg_CM-name

Genes (485): PRKCA AREG TGFA KLF12 ZPBP GPR18 ACVR2A IL36A TGFBI CALHM6 UBAC2 RNF157 SFXN1 TMEM200A TERT KCNQ3 NMNAT3 SBSN SYBU GPR171 PDE8B GDF6 TMEM243 FABP12 CHRM3 TCF7 KRTAP4-12 VSIR IGF1R EML5 HMOX2 FFAR2 MYO1B BDKRB2 HECA NRP1 PRR5L VIPR1 CAPZB GLOD5 GPR142 SLC7A6 EPGN SH3TC1 IFIH1 MID1IP1 PRSS58 TNFRSF21 ANKAR TSPEAR MARCHF1 OR5H6 FGB ZBTB10 NXN PXN BAMBI SORL1 DNAI3 LAMA3 MGAT4A KCNJ5 TMIGD1 RCBTB2 TRMO GIMAP8 PATJ KRTDAP ARHGEF35 MED12L ARRDC4 GRB10 BCL9 ANKEF1 HSPA6 CFAP92 FAM178B SOWAHC TGFBR2 MMRN1 SF1 DEK IL4 ZNF418 DYDC2 TRAT1 DLEC1 CERS6 SSBP2 KRTAP12-3 RFPL2 GAGE10 MRGPRD TXK CUX2 ASAP1 RBM11 CFAP43 RBMS1 NCOA7 THEMIS NELL2 RIN2 SPTLC3 GPR150 TMEM132E KCNJ1 TTC9 PANK1 FAM151B CYP2A7 PCSK5 TP53BP2 MICU3 ZDHHC11 SLC17A3 IL6R GPR160 BMP4 CASS4 MYEOV RALGPS2 CEP112 NR3C2 CPO SSBP4 KLF1 LRP2 KCNJ10 ZBTB16 LIG3 KRTAP29-1 MAP1LC3B2 DNAAF11 SLC12A7 FABP2 MGAT3 PROSER2 SP5 GGTLC1 DCDC2 AMFR CKAP4 DST PLK2 GCNT4 FZD6 SEMA5A GIMAP7 SPARC RAP1GAP2 SCN2A TMEM45B FGF11 FLI1 DCBLD2 SPATA6L TRIM2 RNLS ADCY9 RBL2 ECHDC3 CYP4F8 FXYD5 BEX5 CSGALNACT1 EPHA4 TMEM179 JAKMIP3 GUCA2B CPVL RGL1 RGMB IGF2 IGSF11 ZNF704 SPMIP7 LRAT C14orf132 FAM187B AXIN2 SLC22A23 APOH KLF2 PTPRK CRACDL NDFIP1 NAP1L2 TAGAP ZNF516 EMILIN2 PRRC2B APP EPS15L1 TMPRSS7 CD5 HAND2 NOL4L RLN1 HIPK2 AQP3 PAQR8 FUBP1 TIAM1 ACP7 ISM1 ZNF711 PTPRN2 GAL3ST2 FHIP1A ARHGAP45 SUV39H1 RASGRP3 SMCO4 SOX30 COBL GIMAP6 ULK2 GPRC5C IL21 RNF216 SELP SEPTIN9 FASLG GRM5 GREM2 CD69 WASF3 IL12B ELAPOR2 TOM1 EFHC2 IGSF9B CD300A KRT33A CHN2 CCND3 KLF5 SDK2 GPX6 SYDE2 LYPD6B CDKL1 ANKRD18A GOLGA8M CHD7 LTC4S ACTN1 ATP2C2 RAB20 PIGC TC2N GOLGA6L10 FOXR2 RAB27B SNTB1 CEBPE CYTH1 GPBP1 GJA5 GNAO1 MTUS1 SHISA2 RASGRF2 LMO4 SEMA4C USP6NL KLHL29 IL6 TTLL6 PDGFRL CYP2B6 USP46 MPP7 ST6GALNAC1 FLG2 KCNJ15 FGD5 TANC2 PLEKHG3 PLAC8 GCSAM CACNA1I ADGRG6 TPPP CALD1 IL2 PSTPIP2 NAP1L5 SPP2 EDA2R ADGRE1 USP44 TENM1 LIPA APOBEC4 DEUP1 PNN SMIM35 KRTAP12-4 FMN1 DSEL SOX17 CD40LG NIPAL4 LRRC74A SCGB1A1 KRTAP10-12 SPTSSB C6orf15 SH3RF3 GNAQ INMT GDF10 SCIN PRH1 CMTM8 NLRP3 NFRKB IFT140 UCP3 ANK3 CXCR5 CDKL4 CRYBG1 DNAH6 NEIL1 BRDT PSORS1C1 PRKCZ APBA2 TRPM8 CYP2F1 CLVS1 GALNT18 LEF1 MYO15A KRT72 SEMA4D TRAPPC6B FZD8 GRIN3A MBP CXXC4 RADX RSAD2 PARD3B AURKAIP1 NRP2 C8orf88 ATP8A2 OLIG1 PTGDR DNAJB4 GLIPR1 KLF7 TPO MAML2 ABCB11 DLL1 TRARG1 DMBT1 HDGFL3 AK5 KRTAP16-1 C3orf52 PELI2 EGLN3 TXLNB EPHB3 SVIL IFNA1 DOCK9 ACSL6 ZNF573 B3GNT4 SPEF2 RREB1 EBF1 PRLHR PPM1L SPTB TNRC6B SEMA3A WDR86 LCA5 ALOX5 ADIPOR1 AQP7 SLC36A4 MGAT5 ARHGEF3 NOSIP RASSF3 MTSS1 ADAM23 FYB1 VWDE AMOTL2 C1orf116 CALCA RIPOR2 XCL2 ST6GALNAC3 PLXNA4 PTPRO CELF2 SPZ1 DIP2C TGFBR3 TESPA1 LRRC74B C16orf54 EVX1 CCT6B NDUFB9 GPX5 UST KRT19 NKD2 CD248 INPP4B MAN1C1 SPPL2C SLC40A1 DHRS9 CPAMD8 OVGP1 CYSLTR1 DNAI2 SOSTDC1 GAD1 LRRC15 CRYGN TMEM204 XPO6 WNT7A OCA2 DUOXA2 MYOM1 SERINC5 KRT8 TSHZ2 CACNA1E SYNE3 MCUB SCML4 GCDH CIMAP3 ENPP2 STMN3 RIOX2 ANXA1 DUOX2 DMXL2 GATA2 RNF144A NPY ST3GAL1 DUSP7 NHSL2 TRABD2A FER ELOVL6 PPARD CDS1 HHAT FCGR2C KRTAP17-1 EREG FCGR3A CRB1 IL7R CDT1 TSPAN2 LIAT1 HIVEP2 FCGR2A PTK2 ITGA6 C1orf115 ZDHHC2 B4GALNT3 WNT3A COL6A1
Column: 41467_2026_76101_MOESM6_ESM.xlsx-Tconv_CM-name

Genes (1682): CLNS1A SLN COLGALT2 SNX5 NR5A2 OR52B4 ZNF79 NRP1 BARX2 SLC22A1 BIVM PLEKHA7 ALPK2 FZD5 ATP6V1C2 ZNF189 SH2D1A TTC17 FRS2 PHKA1 SMC4 DPP8 IL12B ASPM PILRA TRUB1 CXCL13 CPVL PRIMPOL C3orf70 PCBD1 FYCO1 SEC24C MLF2 APOBEC3H EHHADH ZNF644 ITM2C KATNAL2 SLC2A8 MLF1 RBCK1 SEMA4F STX11 RABGAP1L OASL WDFY1 HRH1 CHST12 PSAPL1 VWA5A KRTAP12-4 KIAA0232 ATP1B3 EVI5 PLPP5 ARAP2 IFNE PLAT PMF1-BGLAP C3orf80 PDCD1 NTM FSD1L SNX18 WWC1 FRMD4B HIBCH NCAPG OR8A1 EPYC ITPR1 GPR78 SUB1 BMP6 HDC IMPA1 NAB1 KRT83 KCNG1 NHS HECW1 ABCE1 HBS1L CLIC3 MAPK1 HTR4 ANAPC10 PRSS23 CCL3L1 SLA2 IL1B SPMIP10 ATG5 PPM1G SOX30 EMID1 SLC22A13 EGR1 GRB10 MAPK10 RAP2B ZBTB43 ERICH1 SRFBP1 CCL18 ELMO1 YAE1 D2HGDH RHEB VIT PPP1R12B SIRPG AGA SLC16A9 MBNL1 CCR1 TNIP3 SPMIP3 XKR5 DENND3 SFMBT2 BLTP3B SPATA19 TMEM131 SAMD3 PIK3AP1 DNAJA1 ZFP64 CCL26 CXCL14 SLC46A3 GEM EGFL6 FHAD1 TRIM29 SAMSN1 ANLN BTNL9 DYNC1H1 CDH1 CHCHD2 PSME4 HMGCS1 SEPTIN8 KRT81 EI24 THEMIS PLPP2 C2CD4C SPINDOC RUNX2 GALM TBX21 FAM163B GZMA SRGAP3 ZBTB17 DRC1 CERS6 IL21 CHST1 LDHAL6A RCN1 KRTAP5-6 ICOS CEP120 ROPN1 DNM2 FSTL4 ARL5C PYHIN1 KIF7 IL26 EOMES CPD MYO7A GLT1D1 BCAT1 CKAP2L IRF4 TARP CCDC80 SLC22A14 SPHK1 SOD3 ATXN7L1 ISM2 F3 FAM111A NIN SOX5 SYN2 TMEM132B ARHGAP20 ZNF791 HNRNPLL ATF7IP2 PLPP3 CEP104 CBLB GDPD4 CARD11 CD200R1L ZSWIM6 SLC9A9 RRP12 IL36G HLA-DPB1 MRC2 GNRH1 C11orf96 MAP3K8 SMURF2 PRKX DIRAS2 LPL NAMPT MAF H3-5 RHOB DIXDC1 RAPGEF1 SKA3 INAVA PIP5K1B CFAP53 DDHD2 CLEC2A TRAPPC11 TFCP2L1 SLX4IP ACSL5 TOPBP1 SLAMF8 RGS13 PPTC7 GPR25 RIN3 GRAMD1B JPH1 TRMT9B PSTPIP1 YES1 NIPA1 STARD3NL FAM47E-STBD1 FABP6 BORCS5 FAM120AOS CARHSP1 IQCJ-SCHIP1 IGF2BP2 ITPRIPL2 VIPR2 NDFIP2 RAX CMC1 GAL3ST2 LOX CHST11 GZMB LGR6 TRPM8 DOCK5 PLCG2 FANCF PGGHG OSBPL11 ASTL PLEKHG4 BOC SLC6A1 SIPA1L2 ZRANB3 ADORA2B NFATC2 SCHIP1 CAPN14 PMM2 RAPGEF5 ESR2 ME3 SPMIP2 IL37 DNAJB2 AKAP11 PHACTR1 H2BW1 TRAF3 WHRN SLC25A22 SOX4 POU4F1 SEM1 IYD CD247 ADTRP RHOJ ECT2 REEP2 SYNE1 DLG5 BHLHE40 TRAT1 RALGAPA2 MPV17L SCAPER N4BP1 WDR59 PPP4R1 NEDD9 MYH13 FABP7 CORO1C PARD6G RHO TIMD4 FST CHPT1 NOD2 IL17F TMEM9 MTMR8 PHF21B OAT SSH1 KRT74 IGLL5 HNF1B CIMIP2B SLC7A5 HEXB LMNTD1 MEP1A SLAMF7 LRRK1 CIBAR1 CYP19A1 BATF BANP BICDL1 ST3GAL4 PIWIL2 PTPN20 RET KIR2DS4 RNF213 LYST AKIRIN2 POU2AF2 BTNL8 ATF2 ATIC GK2 PROSER1 ZNF438 NAXD CNIH3 CFLAR ARID5B HMBOX1 HACD2 WWOX RAB11FIP1 ESYT3 KRT86 RRN3 CXCR6 CDK1 PTMS TBC1D7-LOC100130357 GEN1 GPRIN3 RPAP2 ZNF782 SH3KBP1 IQGAP1 ACSL1 TM4SF18 SIGLEC8 ARNT2 EEIG2 CCL16 STIL PRKDC CDKN2B FBXW10B STMND1 CNNM4 INHBA NHLRC3 DAAM1 CPAP TNFSF9 PRKACG PPP2R2C ZNF80 SDC1 LGI2 OTOS CLDND2 MTREX SUSD6 SLC35F3 KRTAP21-3 ITGAL COBL ADAMTSL3 MBOAT1 ST8SIA4 CIT COL22A1 ZSCAN22 NFIL3 STOX2 ADGRG5 TFDP1 CELF4 SMARCAD1 TRIM59 ATP6V1H ZBED2 SCLT1 ANXA5 BAALC MYLK NOL10 PRRC1 SPIDR ABLIM2 LMNB1 GUCY1B1 FHOD3 LRRC2 IL15 MAP3K20 GRIN2A CENPF VTI1A HSPA9 EIF6 DUSP22 APMAP SPATS2L EXO1 RNF19A DUSP6 AFG2A PON2 WNK1 DNASE1L3 STBD1 TRPA1 TMEM135 DENND10 CSRP2 KLRC4-KLRK1 RCL1 GNA12 SLAMF6 GCAT MAFB GZMK SMIM43 PARP4 SPRY2 PMF1 AUH DNAJB14 CCR5 TXNRD3 OR4B1 ITGA4 MAP4K5 POGLUT2 SLC5A4 ATG7 XCR1 VANGL1 VPS16 AKAP12 LRCH1 HRH4 DDAH1 NUAK1 IFT54 RNF122 CD8A HLA-DRB1 TTC38 OBSL1 ADGRG3 HAVCR1 PLK4 PRUNE2 SIM1 POLR1A HLA-DMB CASQ2 SLFN14 YARS1 TMTC2 KIAA0319L E2F7 CST7 ALCAM KRT71 DESI2 FAR2 HDIP1 PIGA DPEP1 CCR3 GNAO1 PFKP EN2 KIF13B ARFIP1 ACP5 LHFPL6 BRD10 GRAMD1C GON4L TVP23A NSMCE2 GCNT1 ADAMTS14 IL13 FGGY PPP1R12A RERGL RALGAPB SESTD1 RPS15A PKHD1L1 TG SIX2 ZNF878 PRG2 PTPRA INSYN2B SGMS1 BEND4 IL19 TLL1 CTSB PLCL2 CTAGE6 GBP3 SGCD MEF2C MAN2A1 IQCF6 MOXD1 KLF4 INVS GSC ADAMTS15 TFAP2A SNX29 SHISAL1 TMEM43 FILIP1 RTL6 ETV7 PHLDB2 CYP26B1 KLRK1 YEATS4 GLI2 RRM2B SHCBP1 KSR1 POLA1 TBC1D3B PSMF1 FBXO9 GTF2F2 NR4A3 BCL2L14 STX7 PTPRK RNASEH2B PBX1 NSUN7 FBXL13 OPA1 WDR26 CCL3 NBAS CD96 CXCR3 B4GALT5 OLA1 HMOX1 RSPH3 KCTD19 TRERF1 ENPP1 HOPX BMP8A TNFRSF1B PRIM2 FRYL ACCSL CEP152 IFIH1 EED JAK2 CTSC ADGRD1 NKG7 MDN1 ADRB1 KIFC3 ADO AADAT TSPAN17 APOBEC3G JAKMIP1 ASB2 TIGIT MCTP1 SYNM EPHA10 MIS18BP1 ZNF695 GRHL2 BLVRA PRTFDC1 MAS1 MFSD6 ARHGAP22 ITGAV COA6 GOLIM4 GK NUDT6 CEP15 TSHR LDAH HS1BP3 KIR3DL3 PLAAT1 CPOX ADAM19 RAET1G AKNA IRAG2 TMEM51 CAPN15 HNRNPF ADGRF1 MLANA RBM20 SGPP2 ASB4 XKR6 NDUFB5 CD38 FAM114A2 DPF3 UHRF2 DNAI3 ZNRF1 ABCB10 ENC1 RGMA IGFN1 IL17C OR10G7 FHIP2A ADGRF5 KIAA0825 POU3F1 ACOX3 CAGE1 SALL1 FGFBP2 PANK1 TP63 CBLN1 NEUROG1 OXTR ANKRD62 RSRC1 B3GAT1 GLRX5 GPD2 PLCXD2 AGAP1 ENOX1 LPCAT1 PITPNB HMSD ZDHHC13 ASCC3 TUBB6 CAB39 STKLD1 GRK5 ATP9A TSEN15 ABHD12 DMRTA2 STAG2 IKZF3 SH3PXD2B CDH17 PDGFRB CXCL11 DCUN1D5 USP50 MN1 SLC38A11 ARMC2 APOBEC3D ACAT1 CADM1 CPM RAB31 PRSS38 KIF14 NOTCH1 ZNF488 SERP2 AZI2 GLS CD2 SIX3 HFM1 CD81 SLC30A6 CP SECISBP2L AKT3 TNFSF10 NR2E3 SGMS2 LRRFIP2 AMN1 RUNX3 KY HSPA8 NCOR2 ZNF843 KL KCNK5 RALBP1 FGFR2 MLC1 HMGXB3 GBX2 VPS41 LVRN C11orf58 RPL37A MYO5B NRG2 CRP NCALD UMAD1 DENND1A CD80 GLIS1 ATP8B4 KCNK12 GLDC PGBD5 DRAM1 ZBTB25 SDCBP C12orf75 MPPED1 SNAP47 COLEC12 KRT85 AGK RPS9 GAPDH RYR1 DUSP2 ASIC2 GPR174 SLC16A4 HTRA4 MYB SLC10A2 MYO18B STAMBP ASCL4 TP53INP1 FANCA MAP3K13 SLC6A6 GLB1L2 SLF1 KAT2B EEF1E1 WDR25 FMNL2 FNDC9 IFT80 MRGPRX2 TYMS TFB1M CCSER2 BST1 XCL2 EXOC4 GBP1 STARD8 KCNIP3 SPINK14 F2RL2 CTSV PLIN1 CYBA FLT1 ATOSB MED27 CDKL2 H4C1 SIK3 SDCCAG8 SLC28A3 CCL3L3 PDE6D EOGT PKMYT1 MNDA IDS LRRC8D TANK KIF18B MSC ADRB2 RAD50 ITGA2 ACSF3 TTC27 ALDH18A1 THADA ELMOD1 HMGCS2 METRNL POLE CFAP20DC PSMD14 SLC2A1 MAP7 GPT2 LILRB3 GPC4 C1orf21 RASGEF1A GTSF1L PCYOX1L ZDHHC6 STARD7 CLIC5 NHLRC2 AHI1 BICD1 DEFA3 IFITM10 RGS1 CD84 PROM1 ITGB8 CCL15 MRPL10 SYK PON3 BCR NEIL3 RFTN1 CD2BP2 TBC1D3H NUTM2B SLC25A26 BCAR3 GREB1L KRTAP12-3 GYG1 DPPA5 PTPN13 CEP128 OSR2 CARMIL3 IFNLR1 TESC PRDM1 MET SLC15A2 TIAM1 SMC5 ZNF496 SLC23A1 FBXW8 BBS7 ARSD PCNX2 PPAN-P2RY11 GFOD1 RIMS3 COX10 YWHAQ KLF7 TBX3 VSTM2B ZNF331 USP28 SMC6 NPIPB4 B4GALT6 QSOX1 PREP ADAT2 NSMCE4A GMDS CCL4L1 POPDC3 CD70 SLC25A46 ACTG2 EIF3H GRAMD4 TXN ZDHHC2 SEZ6L CDC37 HAO2 LRRC10B KCTD1 ZNF714 ST6GALNAC3 SLIT1 SLC38A9 GPALPP1 PGGT1B IGFBP2 SLC7A3 SH3TC2 ITGAD KSR2 PTPRM MBD2 SYTL2 IRX3 PRF1 SPAG1 GHRL KIF4A FAM3C CAV1 ATP10D IL10 CCDC6 NLRP6 NREP DNM1L DAB2IP FZD1 FBXW11 UCK2 FHDC1 ABCC12 ADCY5 SLC1A1 RAB27A MAP2K3 TBX19 E2F8 IL10RA AP3S1 CTTNBP2NL LRRC8B CRTAM TRIB1 EVC2 DNAJB6 AKAP5 AQP11 CD86 FAM53B NKAIN1 PRSS55 SPPL2A MAP2 PRKAG2 LOXHD1 SCNN1B SLC1A2 TERB2 NUMB PSMD13 WWC3 PTPRF ADCY3 SMAD5 POC1B CTTN GPR15LG RIOK1 TNS3 FBN1 PDCD10 RGS3 LAX1 COX7A2 QPRT CLEC4D CFAP77 ART3 ROR2 SEMA7A TNFRSF9 GUCA1C ZNF654 MFHAS1 OTX1 ADRA1B JMJD4 PPFIA1 NT5E NPIPB13 LRRC28 CD244 SRGAP2C CD109 LIMS1 CHSY1 GIMAP2 CCL4L2 PDE4D POU3F2 KHDC1 PPP2R5E SBSPON PABPC3 ENPP6 MTHFD1L CDK6 PARP9 TNFSF14 ME2 LRRCC1 KIF20B CCDC198 LIPC ZFAT RNF121 NOP58 MTSS1 RBPMS TGFBR2 PSMB6 CCR2 ST8SIA1 PAQR4 KATNAL1 CRIM1 BARD1 BSPRY LCT CXCL9 LRFN2 MEF2A NRGN SEC24D SYT11 VSNL1 GAS1 EPB41L4B MTHFD1 RDH10 ACSM6 KCTD3 CPPED1 RAB12 IL17REL SYNE2 ZNF292 GABRR2 F2R GNB4 KCNK17 PMAIP1 CAMSAP2 GTF3C6 WDR27 ULBP3 MACIR BBS10 NHSL3 FAM120A TULP4 VMP1 TENT5C SLC39A5 GPR101 HHAT MAPK4 KAZN ITGAX C19orf84 SETMAR NEU4 LECT2 NID1 ARHGEF28 TRIM21 DHX35 TBX20 OR51E2 KIF1B GAN RGCC GEMIN7 PTDSS1 ID2 KHDRBS3 POTEI DYM IFIT1B PNLIPRP1 IL9 CIITA FBXL4 ALOX5AP DLGAP1 NTRK2 TRIM9 PIAS2 CCDC190 GOLGA3 EMX2 PHLPP1 DEFA5 ELOVL4 ZDHHC14 SH3RF1 VMA12 CA5A ALX4 CYFIP2 CD200R1 TERF1 LYAR TFDP2 C8orf89 ATP11A STOM SMARCA2 CCDC197 OSBP2 HAVCR2 CD200 SCARB1 ALDH1B1 PM20D2 SPMAP2 LHFPL2 CASR ZNF521 RBM28 PTGIS OR6C75 DDR2 SH3BP4 PEX14 SHANK2 ITGA1 NCOA2 PHGDH STARD13 HECTD4 MEIS1 ARHGAP18 ERV3-1 ASB1 PLSCR1 THEM5 VPS8 DIAPH2 SIAH2 ENPP5 FBXO10 POFUT3 ZC3H12C TM4SF20 SUCNR1 H4C2 ARPP19 SMCO4 GALK2 ADAM28 CD72 FGF14 LRRC8C UTP11 PLEKHO2 MTX3 EDARADD RAB4B HKDC1 ASAH2 KCNS3 DEPDC1 QTMAN CCL23 GNG4 FAM3D KCNG2 HLA-DPA1 RASGRP3 CHST2 RBBP8 ACTN4 TRPS1 PRDM6 DNAJC8 GMPS UBE2V1 STK3 LMO1 TIMMDC1 CD82 JAKMIP2 RFLNA IL1A SS18 MSN RAB25 TMEM165 TSHZ2 SLC1A4 LBH ARHGEF12 RDH14 JAG1 SRC UTRN PTPRJ NBPF6 CGAS KIAA1614 PLEKHA5 RDM1 FARS2 ELOA2 CNOT6L GDAP1 SSUH2 IGFBP5 ALOX15B IFNL1 RASGRP1 IL17A CTXN3 TBC1D1 TEX29 RGS17 SCUBE1 SELPLG RYR2 MERTK TRIM36 EVC MSI2 COMMD1 RIMKLA TIMP4 DPYSL3 PRIMA1 PXK ADGRG2 MAN1A1 OTOG WSB2 ENOSF1 PSMD10 RGS6 GOLM1 BUB1 ZNF600 WEE1 SMC3 GCNT2 HMGN3 SIRT3 TBC1D2B TUBB4A CEMIP VASN OSBPL5 ID1 EXOC2 ETV6 PTTG2 GNG12 SLC35D4 GALNT1 METTL22 TPX2 LMCD1 CXXC5 H3C1 ZBED4 CD58 PAX9 NT5C1B-RDH14 PAM EMILIN1 SNX9 PRR5L ESM1 CCL5 OAF CRMP1 PTPN11 IPCEF1 C1QL1 POLR2J2 ACTL6A NEURL1B SNAPC3 KERA CAV2 SMPDL3A ADIG DAPK2 NCOA1 THSD4 ETS1 BTAF1 CNKSR3 ARHGEF9 TGFBI CCDC74B HASPIN INPP5F ITPRID2 GFPT2 DLGAP5 OGFRL1 PHLDA1 MINDY3 PTPN3 AFAP1L2 KIF15 KLRC1 FBXL17 CSGALNACT1 KIF26B SPINK6 SLC13A4 CCN4 IRF2 DOT1L ARHGAP26 GZMH OPTN ARSB P2RY11 TOX ANKS1B GSDMD SMTNL1 AKTIP COTL1 FABP5 BTLA CHRNA1 APOA5 DARS1 SLC43A3 ACBD3 SMAD1 NCBP3 RFPL3 BDKRB2 LILRA2 CT55 PPAN SEC11A TBX5 KCNK1 SLC5A3 TRIL OXNAD1 TBC1D30 PTPRR GRM2 PPP1R16B AGO2 IPPK SRPK1 EID1 STYXL1 PROB1 AKAP13 KIR2DL4 MMP24OS CMIP PARD3 EHD3 MICAL2 DRGX WARS1 EPHA4 NUGGC ARHGAP35 DFFB PTGER3 ACAA2 TBC1D31 ATP9B BCO1 KCNC1 PREX1 KCNJ6 FAXC LRRC46 NPIPA5 CTDP1 MZB1 PXDN FGF2 LRBA DTHD1 USP7 CHN2 KIAA1671 TRAPPC10 DGKG SHC4 SLCO5A1 MIA2 LHPP ITGA9 PLAC1 SEL1L3 FRG2 TFG NAP1L4 PTPN2 C13orf42 SURF4 ABHD17C GFRA4 NDUFAF6 MRGPRX1 MYO1B EXOSC9 SLC15A4 APBB2 CCN1 ACOXL METTL8 LYN SCCPDH MMP24 SLC36A4 PANX3 MBNL2 VDR DUSP5 UGGT1 CRCP SALL4 WDR86 POP4 GFM1 SCD5 SLA TICAM2 HMX1 EFNA5 GRK7 LXN PPP1R14C LYZL6 ADAT1 TMPO QRFPR TACC2 UBE2E3 LGALS3 BLVRB SLC35F2 NUP153 PDE2A USP48 FASLG SP8 ENO4 PRKCQ MAB21L2 APLP1 DUSP4 RFC3 PSMB5 TSPAN13 OSBPL6 DHX38 STAT5B CYCS PLEK DSP LRP8 PRPS1L1 RBPJ NME7 PLXND1 WDR33 GPR52 GGA2 SLC27A2 PDLIM1 MYCT1 PRRG4 CENPE BMERB1 CDYL2 PICALM ACKR1 RRM2 ZNF532 GALNT10 SERPINB10 GAS7 EPHB1 FGD6 CEMIP2 KHDC1L SRGN FCGR3A TEKT1 RBMXL2 SPON2 RRP15 TIFAB SEL1L GOLGA4 DTNB CHRM4 SPIRE2 P2RX1 RTP5 STRN KIRREL3 ST18 PPP2R2B NIPAL4 NFIA DNAJC1 B3GNT2 MPZL3 LOC728743 WFDC2 BIN1 CNPY1 CCDC182 OTUD4 ENSA CRACD HIVEP3 ITGAE HERPUD1 KCNK13 APOBEC3C FAM184A ARMH3 EGR2 CACNA1D SCAMP2 CDK14 TFEB SLC24A4 LTBP1 GPR137B NPR3 NIPAL2 TIPARP PNLIPRP3 CTLA4 ILDR1 SETBP1 IL4 FZD6 PDE4B TIAM2 CEBPD STAU2 ST6GALNAC1 VAT1L IRX5 GZMM TBC1D4 RAB38 MARCKS TIPE3 SEMA5B AMZ1 KIR2DS5 CRYBB2 COPG2 TEX14 CNIH4 PMCH ANKRD46 GALNT2 PEX5L HMGB3 NEK6 PILRB POLI SERPINB8 IGF1 PIP4K2A NR2F1 AP4E1 HSPA13 FUT8 MCTP2 COX6A2 CDKAL1 EIF4E1B ANAPC1 AP1S3 DIAPH3 ZFHX3 ELFN1 GPR87 ZEB2 TMED7-TICAM2 TRPM6 SGCG XXYLT1 PER2 GTPBP8 ZNF75D RHCG ASXL2 MYO6 VCAM1 ARHGAP19 HLA-DQA1 SUPT3H POU2AF1 ADGRG1 SYT16 DOCK2 ZNF282 SCAMP4 CACNA1S TAFA5 THBS4 MMS22L ESR1 GLI3 CYRIA HS6ST2 ZC3HAV1 IGF2R FGF18 IFNG CDC25A RCAN2 FAM194C ATXN1 KIF3B PTAFR CDHR1 SFXN5 CCDC74A FAM111B XPR1 LANCL3
Column: 41467_2026_76101_MOESM6_ESM.xlsx-Tconv_Trm-name

Paper: PMC13586225 (part 7 of 11)
